Source: Rummagene, which extracts columns of genes from supplementary tables. Genes are given as human symbols even where the study used another organism, and not in the table's order.

Genes (5): ABCA1 ACTB APOE CLU IL6
Column: main.nxml--Name

Paper: PMC10907773
